Gene lists read by software from the paper's tables and supplementary files (Rummagene). Names were converted to human gene symbols, whatever the organism studied; row order is not kept.

Genes (6): C4A HLA-C HLA-DRB5 LY6G5C TAP2 VARS2
Column: Table_1.xlsx-aitd-eQTL_whole_blood_gene
Caption: the causal SNPs using the dbSNP database and GWAD 4D ( Table 4 and **Additional File 1**)  F-statics, annotation, and cis-eQTL results of the causal SNPs  Click here for additional data file

Genes (7): AIF1 C4A C4B CYP21A2 HLA-DRB5 IER3 LY6G5C
Column: Table_1.xlsx-aitd-eQTL_gene_2
Caption: the causal SNPs using the dbSNP database and GWAD 4D ( Table 4 and **Additional File 1**)  F-statics, annotation, and cis-eQTL results of the causal SNPs  Click here for additional data file

Genes (9): C4A C4B CCHCR1 HLA-B HLA-DQB1 HLA-DQB2 MICB PSMB9 SKIC2
Column: Table_1.xlsx-aitd-eQTL_gene_3
Caption: the causal SNPs using the dbSNP database and GWAD 4D ( Table 4 and **Additional File 1**)  F-statics, annotation, and cis-eQTL results of the causal SNPs  Click here for additional data file

Genes (6): BAG6 C4A CYP21A2 HLA-C HLA-DRB5 POU5F1
Column: Table_1.xlsx-aitd-eQTL_gene_4
Caption: the causal SNPs using the dbSNP database and GWAD 4D ( Table 4 and **Additional File 1**)  F-statics, annotation, and cis-eQTL results of the causal SNPs  Click here for additional data file

Genes (5): C4B CCHCR1 FLOT1 HLA-DQA2 PRRC2A
Column: Table_1.xlsx-aitd-eQTL_gene_5
Caption: the causal SNPs using the dbSNP database and GWAD 4D ( Table 4 and **Additional File 1**)  F-statics, annotation, and cis-eQTL results of the causal SNPs  Click here for additional data file

Genes (5): C4A DDX39B HLA-DRB1 HLA-DRB5 LY6G5B
Column: Table_1.xlsx-aitd-eQTL_gene_7
Caption: the causal SNPs using the dbSNP database and GWAD 4D ( Table 4 and **Additional File 1**)  F-statics, annotation, and cis-eQTL results of the causal SNPs  Click here for additional data file

Paper: PMC9562912
